Paper: PMC9333513
Source: Rummagene, which extracts columns of genes from supplementary tables. Genes are given as human symbols even where the study used another organism, and not in the table's order.

Column: medi-101-e29378.nxml--Unnamed_0
Caption: of CXCL8/9/10/11/13 mRNA expression with OS and FP was analyzed in this study (Table **2**)  The prognostic values of the CXCL8/9/10/11/13 in HNC patients (Kaplan–Meier plotter)The CXCL familyCXCL8CXCL9CXCL10CXCL11CXCL13
Genes (5): CXCL10, CXCL8, CXCL13, CXCL9, CXCL11
